Gene lists read by software from the paper's tables and supplementary files (Rummagene). Names were converted to human gene symbols, whatever the organism studied; row order is not kept.

Genes (5): LPL KDR SIRT1 VEGFC VEGFA
Column: 1753-6561-5-S9-S84.nxml--Gene
Caption: From the ordered mean LodDiff values of SNPs, five causal SNPs (C4S4935, C6S298**1**)  Causal SNPs within the top 5% of SNPsVEGFCVEGFASIRT1KDRLPL

Paper: PMC3287925
